Paper: PMC10734461 (part 2 of 2)
Source: Rummagene, which extracts columns of genes from supplementary tables. Genes are given as human symbols even where the study used another organism, and not in the table's order.

Column: msystems.00471-23-s0006.xlsx-Rank_1_Pathway_PPI-B_cell_receptor_signaling_pathway; msystems.00471-23-s0006.xlsx-Rank_1_Pathway_Node_PPI_Count-B_cell_receptor_signaling_pathway
Genes (33): AKT1, AKT3, BCL10, BLNK, BTK, CARD11, CD19, CD22, CD79A, CD79B, CD81, CHUK, FCGR2B, FOS, HRAS, INPPL1, KRAS, LYN, MALT1, MAP2K2, NFKB1, NFKBIA, NFKBIB, PIK3AP1, PLCG2, PPP3CB, PPP3CC, RAC1, RAC3, RAF1, RELA, SOS2, VAV1

Column: msystems.00471-23-s0004.xlsx-Rank_1_Pathway_PPI-B_cell_receptor_signaling_pathway
Genes (35): AKT1, AKT3, BCL10, BLNK, BTK, CARD11, CD19, CD22, CD79A, CD79B, CD81, CHUK, FCGR2B, FOS, HRAS, INPPL1, KRAS, LYN, MALT1, MAP2K2, NFKB1, NFKBIA, NFKBIB, PIK3AP1, PIK3R1, PLCG2, PPP3CB, PPP3CC, PTPN6, RAC1, RAC3, RAF1, RELA, SOS2, VAV1

Column: msystems.00471-23-s0004.xlsx-Rank_2_Pathway_PPI-Toll-like_receptor_signaling_pathway; msystems.00471-23-s0004.xlsx-Rank_2_Pathway_Node_PPI_Count-Toll-like_receptor_signaling_pathway
Genes (47): AKT1, AKT3, CASP8, CCL3L1, CCL5, CD14, CD40, CD80, CHUK, CTSK, FADD, FOS, IFNAR1, IFNAR2, IKBKE, IL1B, IL6, IRAK1, IRAK4, IRF3, IRF5, IRF7, MAP2K2, MAP2K6, MAP2K7, MAPK10, MAPK12, MAPK13, MAPK14, MAPK9, MYD88, NFKB1, NFKBIA, PIK3R1, RAC1, RELA, TAB1, TAB2, TBK1, TICAM1, TIRAP, TLR3, TLR4, TLR8, TLR9, TRAF3, TRAF6

Column: msystems.00471-23-s0004.xlsx-Rank_3_Pathway_PPI-RIG-I-like_receptor_signaling_pathway
Genes (30): ATG5, AZI2, CASP10, CASP8, CHUK, DDX3X, DHX58, FADD, IKBKE, IRF3, IRF7, MAPK10, MAPK12, MAPK13, MAPK14, MAPK9, MAVS, NFKB1, NFKBIA, NFKBIB, PIN1, RELA, RIGI, RNF125, SIKE1, TANK, TBK1, TRAF3, TRAF6, TRIM25

Column: msystems.00471-23-s0004.xlsx-Rank_4_Pathway_PPI-Fc_epsilon_RI_signaling_pathway
Genes (30): AKT1, AKT3, ALOX5, ALOX5AP, BTK, FCER1A, FCER1G, GAB2, HRAS, IL13, KRAS, LYN, MAP2K2, MAP2K6, MAP2K7, MAPK10, MAPK12, MAPK13, MAPK14, MAPK9, MS4A2, PIK3R1, PLA2G4A, PLA2G4B, PLCG2, RAC1, RAC3, RAF1, SOS2, VAV1

Column: msystems.00471-23-s0004.xlsx-Rank_5_Pathway_PPI-NF-kappa_B_signaling_pathway
Genes (43): BCL10, BLNK, BTK, CARD10, CARD11, CD14, CD40, CHUK, CSNK2B, CXCL12, ICAM1, IL1B, IL1R1, IRAK1, IRAK4, LCK, LTBR, LYN, MALT1, MAP3K14, MYD88, NFKB1, NFKBIA, PIDD1, PLAU, PLCG2, PRKCQ, PTGS2, RELA, RIGI, TAB1, TAB2, TAB3, TICAM1, TIRAP, TLR4, TNFAIP3, TNFSF13B, TRAF3, TRAF6, TRIM25, UBE2I, VCAM1

Column: msystems.00471-23-s0004.xlsx-Rank_6_Pathway_PPI-Intestinal_immune_network_for_IgA_production
Genes (14): CCR9, CD28, CD40, CD80, CXCL12, IL2, IL6, LTBR, MAP3K14, TGFB1, TNFRSF13B, TNFRSF17, TNFSF13, TNFSF13B

Column: msystems.00471-23-s0004.xlsx-Rank_7_Pathway_PPI-TNF_signaling_pathway; msystems.00471-23-s0004.xlsx-Rank_7_Pathway_Node_PPI_Count-TNF_signaling_pathway
Genes (47): AKT1, AKT3, ATF2, ATF4, CASP10, CASP7, CASP8, CCL2, CCL5, CHUK, CREB1, CREB3L2, CREB3L3, CREB3L4, CSF1, FADD, FOS, ICAM1, IL18R1, IL1B, IL6, MAP2K6, MAP2K7, MAP3K14, MAP3K5, MAPK10, MAPK12, MAPK13, MAPK14, MAPK9, MMP9, NFKB1, NFKBIA, NOD2, PGAM5, PIK3R1, PTGS2, RELA, RIPK3, RPS6KA4, SOCS3, TAB1, TAB2, TAB3, TNFAIP3, TRAF3, VCAM1

Column: msystems.00471-23-s0004.xlsx-Rank_8_Pathway_PPI-Cytosolic_DNA-sensing_pathway
Genes (25): CCL5, CGAS, CHUK, IKBKE, IL1B, IL6, IRF3, IRF7, MAVS, NFKB1, NFKBIA, NFKBIB, POLR1C, POLR1D, POLR2E, POLR2H, POLR3B, POLR3F, POLR3G, POLR3K, RELA, RIGI, RIPK3, TBK1, TREX1

Column: msystems.00471-23-s0004.xlsx-Rank_9_Pathway_PPI-NOD-like_receptor_signaling_pathway; msystems.00471-23-s0004.xlsx-Rank_9_Pathway_Node_PPI_count-NOD-like_receptor_signaling_pathway
Genes (64): ATG16L1, ATG5, CARD9, CASP8, CASR, CCL2, CCL5, CHUK, CYBA, CYBB, DEFB1, FADD, GSDMD, IFNAR1, IFNAR2, IKBKE, IL1B, IL6, IRAK4, IRF3, IRF7, ITPR2, JAK1, MAPK10, MAPK12, MAPK13, MAPK14, MAPK9, MAVS, MCU, MEFV, MFN1, MYD88, NEK7, NFKB1, NFKBIA, NFKBIB, NOD1, NOD2, OAS2, PANX1, PLCB1, PLCB3, PRKCD, PSTPIP1, RELA, RHOA, RIPK3, RNASEL, TAB1, TAB2, TAB3, TANK, TBK1, TICAM1, TLR4, TNFAIP3, TRAF3, TRAF6, TRIP6, TRPM2, TXN, TXNIP, VDAC2

Column: msystems.00471-23-s0004.xlsx-Rank_10_Pathway_PPI-Antigen_processing_and_presentation
Genes (17): B2M, CALR, CANX, CD4, CREB1, CTSL, HSPA2, HSPA4, IFI30, KLRD1, LGMN, PDIA3, PSME2, PSME3, RFXANK, TAPBP, TRIM52

Column: msystems.00471-23-s0004.xlsx-Rank_11_Pathway_PPI-Leukocyte_transendothelial_migration; msystems.00471-23-s0004.xlsx-Rank_11_Pathway_Node_PPI_Count-Leukocyte_transendothelial_migration
Genes (44): ACTB, ACTN1, ARHGAP35, CLDN14, CLDN15, CLDN18, CLDN2, CLDN22, CLDN23, CLDN25, CLDN5, CTNNA1, CXCL12, CYBA, CYBB, ESAM, F11R, GNAI1, GNAI3, ICAM1, JAM3, MAPK12, MAPK13, MAPK14, MMP2, MMP9, MYL2, NCF2, NCF4, PIK3R1, PLCG2, PRKCG, PTK2, PTPN11, RAC1, RAPGEF3, RAPGEF4, RASSF5, RHOA, RHOH, THY1, VAV1, VCAM1, VCL

Column: msystems.00471-23-s0004.xlsx-Rank_12_Pathway_PPI-AMPK_signaling_pathway; msystems.00471-23-s0004.xlsx-Rank_12_Pathway_Node_PPI_Count-AMPK_signaling_pathway
Genes (49): ACACA, ADIPOQ, ADIPOR1, ADIPOR2, ADRA1A, AKT1, AKT3, CAB39, CAMKK2, CCNA1, CCND1, CREB1, CREB3L2, CREB3L3, CREB3L4, FBP2, FOXO1, GYS2, HMGCR, HNF4A, IGF1, IGF1R, IRS1, MLYCD, PCK1, PCK2, PFKFB2, PFKFB4, PFKL, PFKP, PIK3R1, PPP2R1B, PPP2R2A, PPP2R2C, PPP2R3A, PPP2R3C, PPP2R5C, PPP2R5D, PRKAA1, PRKAB1, PRKAG1, PRKAG2, RAB11B, RPS6KB1, SCD5, STK11, STRADA, TSC2, ULK1

Column: msystems.00471-23-s0004.xlsx-Rank_13_Pathway_PPI-C-type_lectin_receptor_signaling_pathway
Genes (42): AKT1, AKT3, BCL10, CARD9, CASP8, CCL22, CD209, CHUK, EGR2, FCER1G, HRAS, IKBKE, IL1B, IL2, IL6, ITPR2, KRAS, KSR1, MALT1, MAP3K14, MAPK10, MAPK12, MAPK13, MAPK14, MAPK9, MAPKAPK2, MDM2, MRAS, NFKB1, NFKBIA, PAK1, PIK3R1, PLCG2, PLK3, PPP3CB, PPP3CC, PRKCD, PTGS2, PTPN11, RAF1, RELA, RHOA

Column: msystems.00471-23-s0004.xlsx-Rank_14_Pathway_PPI-Th1_and_Th2_cell_differentiation
Genes (30): CD4, CHUK, DLL1, FOS, GATA3, IFNGR1, IL13, IL2, IL2RA, IL4R, JAK1, JAK2, LCK, MAPK10, MAPK12, MAPK13, MAPK14, MAPK9, NFKB1, NFKBIA, NFKBIB, NOTCH1, NOTCH2, NOTCH3, PPP3CB, PPP3CC, PRKCQ, RBPJ, RELA, STAT5B

Column: msystems.00471-23-s0004.xlsx-Rank_15_Pathway_PPI-IL-17_signaling_pathway
Genes (37): CASP8, CCL2, CHUK, CSF3, DEFB1, FADD, FOS, IKBKE, IL13, IL17C, IL17F, IL17RA, IL1B, IL25, IL6, LCN2, MAPK10, MAPK12, MAPK13, MAPK14, MAPK4, MAPK6, MAPK9, MMP1, MMP9, NFKB1, NFKBIA, PTGS2, RELA, SRSF1, TAB2, TAB3, TBK1, TNFAIP3, TRAF3, TRAF3IP2, TRAF6

Column: msystems.00471-23-s0004.xlsx-Rank_16_Pathway_PPI-Th17_cell_differentiation
Genes (36): AHR, CD4, CHUK, FOS, GATA3, HIF1A, IFNGR1, IL17F, IL1B, IL1R1, IL2, IL27RA, IL2RA, IL4R, IL6, JAK1, JAK2, LCK, MAPK10, MAPK12, MAPK13, MAPK14, MAPK9, NFKB1, NFKBIA, NFKBIB, PPP3CB, PPP3CC, PRKCQ, RELA, RORA, RUNX1, SMAD2, SMAD3, STAT5B, TGFB1

Column: msystems.00471-23-s0004.xlsx-Rank_17_Pathway_PPI-T_cell_receptor_signaling_pathway
Genes (39): AKT1, AKT3, BCL10, CARD11, CD28, CD4, CDK4, CHUK, DLG1, FOS, HRAS, IL2, KRAS, LCK, MALT1, MAP2K2, MAP2K7, MAP3K14, MAPK12, MAPK13, MAPK14, NFKB1, NFKBIA, NFKBIB, PAK1, PAK6, PIK3R1, PPP3CB, PPP3CC, PRKCQ, PTPN6, PTPRC, RAF1, RASGRP1, RELA, RHOA, SOS2, TEC, VAV1

Column: msystems.00471-23-s0004.xlsx-Rank_18_Pathway_PPI-Platelet_activation
Genes (48): ACTB, ADCY3, ADCY4, ADCY6, AKT1, AKT3, ARHGAP35, ARHGEF1, BTK, CAMKK1, COL3A1, F2, FCER1G, FERMT3, FGA, FGB, GNAI1, GNAI3, GP1BA, GP9, GUCY1A2, ITGB3, ITPR2, LYN, MAPK12, MAPK13, MAPK14, NOS3, P2RY1, PIK3R1, PLA2G4A, PLA2G4B, PLCB1, PLCB3, PLCG2, PPP1CA, PPP1CC, PPP1R12A, PRKACB, PRKCZ, PRKG2, PTGIR, PTGS1, RASGRP1, RASGRP2, RHOA, STIM1, TBXAS1

Column: msystems.00471-23-s0004.xlsx-Rank_19_Pathway_PPI-Hematopoietic_cell_lineage
Genes (28): ANPEP, CD14, CD19, CD22, CD34, CD38, CD4, CD5, CSF1, CSF1R, CSF2RA, CSF3, FCER2, FLT3, GP1BA, GP9, IL11RA, IL1A, IL1B, IL1R1, IL1R2, IL2RA, IL4R, IL5RA, IL6, IL7R, ITGB3, THPO

Column: msystems.00471-23-s0004.xlsx-Rank_20_Pathway_PPI-mTOR_signaling_pathway; msystems.00471-23-s0004.xlsx-Rank_20_Pathway_Node_PPI_Count-mTOR_signaling_pathway
Genes (57): AKT1, AKT3, ATP6V1D, ATP6V1E1, ATP6V1G1, ATP6V1G2, ATP6V1G3, CAB39, CASTOR1, CEP192, CHUK, CLIP1, DDIT4, DVL3, EIF4E, EIF4E2, FNIP1, FNIP2, FZD10, FZD3, FZD6, FZD7, FZD9, GRB10, HRAS, IGF1, IGF1R, IRS1, KRAS, LAMTOR1, LAMTOR5, MAP2K2, MAPKAP1, MIOS, NPRL3, PIK3R1, PRKAA1, PRKCG, RAF1, RHOA, RPS6KA2, RPS6KA6, RPS6KB1, RRAGB, SEC13, SESN2, SLC3A2, SOS2, STK11, STRADA, TELO2, TSC2, ULK1, WNT10B, WNT5B, WNT7A, WNT9A

Column: msystems.00471-23-s0004.xlsx-Rank_21_Pathway_PPI-Complement_and_coagulation_cascades
Genes (31): BDKRB1, C1QB, C1R, C1S, C3, C5AR1, C6, C7, C8A, C8B, CD46, CFH, CFI, CLU, F11, F13A1, F13B, F2, F2RL2, F9, FGA, FGB, MASP1, MASP2, PLAU, PROC, SERPINA1, SERPINE1, SERPINF2, SERPING1, VTN

Column: msystems.00471-23-s0004.xlsx-Rank_22_Pathway_PPI-MAPK_signaling_pathway; msystems.00471-23-s0004.xlsx-Rank_22_Pathway_Node_PPI_Count-MAPK_signaling_pathway
Genes (107): AKT1, AKT3, ANGPT1, ATF2, ATF4, BDNF, CACNA1D, CACNA1E, CACNA1G, CACNA1S, CACNA2D2, CACNB4, CACNG2, CACNG3, CACNG4, CD14, CDC25B, CHUK, CSF1, CSF1R, DAXX, DUSP1, DUSP10, DUSP16, DUSP2, DUSP3, DUSP4, DUSP6, DUSP7, DUSP8, EFNA4, EFNA5, EGFR, ELK1, ELK4, ERBB2, ERBB3, EREG, FLT3, FOS, GADD45A, HRAS, HSPA2, IGF1, IGF1R, IL1A, IL1B, IL1R1, IRAK1, IRAK4, KDR, KRAS, MAP2K2, MAP2K6, MAP2K7, MAP3K13, MAP3K14, MAP3K3, MAP3K5, MAP3K6, MAP4K1, MAP4K2, MAP4K3, MAPK10, MAPK12, MAPK13, MAPK14, MAPK8IP3, MAPK9, MAPKAPK2, MAPKAPK5, MECOM, MEF2C, MKNK1, MRAS, MYD88, NFKB1, NLK, PAK1, PDGFC, PDGFRA, PDGFRB, PLA2G4A, PLA2G4B, PPP3CB, PPP3CC, PRKACB, PRKCG, PTPN7, PTPRR, RAC1, RAC3, RAF1, RASGRP1, RASGRP2, RELA, RPS6KA2, RPS6KA4, RPS6KA6, SOS2, TAB1, TAB2, TAOK2, TGFB1, TGFB2, TP53, TRAF6

Column: msystems.00471-23-s0004.xlsx-Rank_23_Pathway_PPI-JAK-STAT_signaling_pathway; msystems.00471-23-s0004.xlsx-Rank_23_Pathway_Node_PPI_Count-JAK-STAT_signaling_pathway
Genes (51): AKT1, AKT3, AOX1, CCND1, CCND3, CISH, CNTF, CRLF2, CSF2RA, CSF3, EGFR, EP300, HRAS, IFNAR1, IFNAR2, IFNGR1, IFNL1, IL10RB, IL11RA, IL13, IL13RA1, IL2, IL20, IL20RB, IL22RA1, IL24, IL27RA, IL2RA, IL4R, IL5RA, IL6, IL7R, IL9, JAK1, JAK2, PDGFRA, PDGFRB, PIAS2, PIAS3, PIK3R1, PIM1, PTPN11, PTPN6, RAF1, SOCS2, SOCS3, SOCS4, SOS2, STAM, STAT5B, THPO

Column: msystems.00471-23-s0004.xlsx-Rank_24_Pathway_PPI-PI3K-Akt_signaling_pathway; msystems.00471-23-s0004.xlsx-Rank_24_Pathway_Node_PPI_Count-PI3K-Akt_signaling_pathway
Genes (115): AKT1, AKT3, ANGPT1, ATF2, ATF4, BDNF, BRCA1, CCND1, CCND3, CCNE2, CD19, CDK4, CHUK, COL4A1, CREB1, CREB3L2, CREB3L3, CREB3L4, CSF1, CSF1R, CSF3, DDIT4, EFNA4, EFNA5, EGFR, EIF4E, EIF4E2, ERBB2, ERBB3, EREG, FLT3, GNB2, GNB5, GNG13, GNG2, GNG4, GNG5, GNG7, GNGT1, GYS2, HRAS, IFNAR1, IFNAR2, IGF1, IGF1R, IL2, IL2RA, IL4R, IL6, IL7R, IRS1, ITGA7, ITGAV, ITGB3, ITGB8, JAK1, JAK2, KDR, KRAS, LAMA2, LAMA4, LAMA5, LAMB1, LAMB3, LAMB4, LAMC1, LAMC2, LPAR6, MAGI2, MAP2K2, MDM2, MTCP1, MYB, NFKB1, NOS3, PCK1, PCK2, PDGFC, PDGFRA, PDGFRB, PHLPP1, PHLPP2, PIK3AP1, PIK3R1, PKN1, PKN2, PKN3, PPP2R1B, PPP2R2A, PPP2R2C, PPP2R3A, PPP2R3C, PPP2R5C, PPP2R5D, PRKAA1, PTK2, RAC1, RAF1, RELA, RPS6KB1, SOS2, STK11, THBS4, TLR4, TNC, TNR, TP53, TSC2, VTN, YWHAB, YWHAE, YWHAG, YWHAH, YWHAQ, YWHAZ

Column: msystems.00471-23-s0004.xlsx-Rank_25_Pathway_PPI-Chemokine_signaling_pathway; msystems.00471-23-s0004.xlsx-Rank_25_Pathway_Node_PPI_Count-Chemokine_signaling_pathway
Genes (58): ADCY3, ADCY4, ADCY6, AKT1, AKT3, CCL2, CCL22, CCL3L1, CCL5, CCR2, CCR5, CCR6, CCR7, CCR8, CCR9, CHUK, CX3CR1, CXCL12, GNAI1, GNAI3, GNB2, GNB5, GNG13, GNG2, GNG4, GNG5, GNG7, GNGT1, GRK2, GRK4, GRK5, GRK6, GRK7, HRAS, JAK2, KRAS, LYN, NFKB1, NFKBIA, NFKBIB, PAK1, PIK3R1, PLCB1, PLCB3, PRKACB, PRKCD, PRKCZ, PTK2, RAC1, RAC3, RAF1, RASGRP2, RELA, RHOA, SHC1, SOS2, STAT5B, VAV1

Column: msystems.00471-23-s0004.xlsx-Rank_26_Pathway_PPI-Natural_killer_cell_mediated_cytotoxicity
Genes (29): CD244, CD48, FCER1G, HCST, HRAS, ICAM1, IFNAR1, IFNAR2, IFNGR1, KLRD1, KRAS, LCK, MAP2K2, PAK1, PIK3R1, PLCG2, PPP3CB, PPP3CC, PRKCG, PTPN11, PTPN6, RAC1, RAC3, RAF1, SHC1, SOS2, TNFSF10, TYROBP, VAV1

Column: msystems.00471-23-s0004.xlsx-Rank_27_Pathway_PPI-Fc_gamma_R-mediated_phagocytosis
Genes (23): AKT1, AKT3, ARPC1A, ARPC3, ASAP1, ASAP2, FCGR2B, GAB2, INPPL1, LYN, PAK1, PIK3R1, PIP5K1A, PLCG2, PLPP1, PRKCD, PRKCG, PTPRC, RAC1, RAF1, RPS6KB1, SCIN, VAV1

Column: msystems.00471-23-s0004.xlsx-Rank_28_Pathway_PPI-TGF-beta_signaling_pathway
Genes (28): BMP4, BMP5, BMP8A, BMPR1A, CUL1, EP300, FST, HAMP, ID1, ID2, ID3, LTBP1, PPP2R1B, RGMA, RHOA, RPS6KB1, SMAD1, SMAD2, SMAD3, SMAD5, SMAD9, SMURF1, TGFB1, TGFB2, TGIF1, TGIF2, THSD4, ZFYVE16
